Source: Rummagene, which extracts columns of genes from supplementary tables. Genes are given as human symbols even where the study used another organism, and not in the table's order.

Genes (33): PRIM1, DUT, RFC2, FANCI, CHEK1, DBF4, MSH2, MCM7, EXO1, MCM3, CHAF1B, POLA1, FEN1, PCNA, UNG, FANCL, MCM4, CDC6, MCM2, RFC4, GINS2, USP1, MCM6, RPA2, RBBP4, POLD2, DTL, PSMC3IP, BLM, CDC7, ORC1, MSH6, CDT1
Column: gkr1203.nxml--Gene_symbol
Caption: these findings, we propose that these 89 transcripts are the top E2F7 gene targets (**Table 1**)  Identification of top E2F7 target genes by combination of ChIP-seq and gene expression microarrayARGLU1ATAD2C3orf58CDCA7CDCA7LCREBZFDEKFBXL32GPR180KBTBD2KITLGKPNB13MLF1IPMTAPNUP160PLCXD1PLSCR1RHEB4SERTAD4SIVA1STARD7TCF19TMEM194ATMPOTNFAIP80

Genes (27): HNRNPD, SLBP, E2F8, E2F3, CDKN1A, CCNE2, CBX3, WEE1, HNRNPDL, RANBP1, TUBB, DHX15, DHFR, SPC25, E2F7, CCNE1, GMPS, SAC3D1, DNMT1, YEATS4, EXOSC9, HELLS, TUBA1B, ASF1B, MTHFD1, INTS7, FBXO5
Column: gkr1203.nxml--Gene_symbol_1

Genes (25): MTAP, GPR180, CDCA7L, TMPO, CENPU, PLSCR1, TNFAIP8, NUP160, SERTAD4, KBTBD2, NEMP1, RHEB, FBXL3, ATAD2, DEK, PLCXD1, TCF19, STARD7, CDCA7, CREBZF, KPNB1, ARGLU1, DIPK2A, KITLG, SIVA1
Column: gkr1203.nxml--Gene_symbol_2

Genes (677): RAVER1, SLC25A28, USP1, EEF1E1, TRIM26, CDKN2D, MYC, MMAB, HMGA2, FBXL3, KLF11, BASP1, UBE2T, TRA2B, FANCC, ZGRF1, SUMO1, FAM76B, MGST3, GTF2A1, ATF6B, H4C9, DNMT1, CHAF1B, IGFLR1, PM20D2, TMX1, VRK2, FAM111B, MCM5, PDE4DIP, KPNB1, CDC6, NOLC1, AKR1B1, CSNK2B, RPA2, MYO9B, DIPK2A, PCNA, STARD7, TAF6, RAD51D, ABHD11, LRR1, STK17A, UBE2D3, PMM1, MMUT, BMF, ZRANB3, PPAT, LAGE3, SMC3, OXSR1, CDT1, MEF2D, PBX3, UBC, PASK, NUSAP1, COX17, TNFAIP8, E2F1, ELF2, DMC1, ZBTB4, TPM3, CENPI, LMF2, H2AC17, H2AZ2, VEGFA, CFAP45, CARHSP1, POLRMT, H4C1, CXorf58, CDK2, MLEC, NTAQ1, MYL6, SCML1, HNRNPL, XRCC2, MCM4, PDS5A, TCF19, KLHDC3, CCDC83, RAD54L, PLEKHG2, ACTR1B, CSTF2T, GLO1, CHRAC1, EIF1AX, GPR137C, HBA2, RIBC2, NUP160, BSG, RRM2, CDKN1A, HNRNPDL, HNRNPC, ATPSCKMT, MEA1, POLE4, AP1S2, SRSF6, METTL2A, SLC29A1, E2F8, TIMELESS, SYNGR4, NUCB2, ARL6IP6, SLC25A25, PRPS1, IL4I1, SPOP, LIN52, RALGAPA2, VAT1, ITPR3, PQBP1, SAC3D1, USP37, CYP46A1, TYMS, POLR2A, R3HDM1, MVK, KITLG, KIF18A, BRIP1, RNF168, TUBA1B, UVRAG, NEMP2, UCK2, PTPN4, SRSF7, CCNE1, CHEK1, PRIM2, ESRP2, ANP32E, LCMT2, ETV1, MED26, PMAIP1, SPC25, RIBC1, SEMA6B, TXNRD1, AP4M1, BTD, H3C1, TUBB, PNPLA8, FIZ1, CCNE2, TSLIG1, RFC4, ASF1B, BRCA1, GPR180, AIMP2, MCL1, FLAD1, ZNFX1, MAZ, TBC1D15, IGSF8, SNRPC, RMDN3, PRRC2A, SLC1A3, MCM7, EZH1, RFC1, PRPF40A, KBTBD2, STX10, DDX17, RAP1A, SMC1A, DERL2, KIF2A, MICU1, MTAP, CDC23, PPP1R13L, SKA2, NCK1, SLC25A40, NHLRC2, ZMYND19, GINS3, GTPBP1, CGAS, G3BP1, DSN1, ANXA4, LAMTOR4, ATAD5, CREBZF, RPRD1B, MUTYH, HSPD1, ERP29, CENPN, HSPE1, DPYSL2, E2F2, GOLT1B, ALDH6A1, LARP7, FNDC8, ATL3, ZBTB35, ZCWPW1, CEP295, NAP1L4, AK2, CEP152, TXNDC16, H2BC9, SNRPB, SLC35G6, ATG16L2, IQCB1, GORAB, XPC, PLAUR, MYO19, CLSPN, TMEM258, MYO10, CNPY4, SLC25A42, GPANK1, UNG, NCAPH2, UFD1, TAGLN2, SKA3, KHDC1, HCN3, CENPQ, FICD, RAB34, CUX1, NASP, ANXA2R, MRPL17, FEN1, RFX1, NADK2, RBM14, RNF121, CDKN2C, GABPB2, TREX1, MEX3B, PPIA, ZNF687, SLC12A4, CENPH, CCT5, PRDM7, ATAD3A, CDCA7, GPD2, TK1, H3C12, TRIM37, DHX40, GABARAP, BAZ1B, ANKRD13A, SNU13, RECQL, SERTAD4, EFCAB7, CAMTA1, ZNF766, PRKCSH, PAQR4, NFATC2IP, RANGRF, RTTN, TRIM56, CDK5RAP3, USP5, AMIGO1, ATF5, SRSF10, GINS2, BANP, DBF4, CADM4, PARP1, CDCA7L, HAT1, TOE1, PSMC3IP, NOP58, CBX3, PSENEN, INAVA, DERL3, IGF1, ZBTB5, CCNT2, WDR74, C12orf57, ILF3, DCLRE1B, IRS2, FANCD2, HNRNPA0, MCM2, AFMID, INKA2, AP4B1, ABCB6, BTG1, MTHFD1, MAD2L1BP, POLE, LMNB1, TMEM116, RHEB, EXOSC9, MCM6, DROSHA, ORC2, PPP2R5A, RBBP4, PAN2, PIN4, CFAP20, GMPS, HEATR6, SIN3A, MEPCE, TICRR, WDR76, CISD2, ZFYVE21, TRMO, UROD, SUZ12, ZNF524, ESYT1, FCHSD2, POLR1G, TUT1, MLH1, SUCO, BRI3BP, GTPBP2, PTPN6, HNRNPA3, RAD51, MPDU1, HMCES, PSMA1, CNOT2, EMC3, ZNF143, CKS1B, CHAMP1, TFAP4, TBCC, LIG1, ALDOA, PLCXD1, H2BC12, MCM10, CEP85, CCDC9, RBM34, SGK3, EGR1, SETX, SLC46A1, EMSY, MRPS24, SLBP, HECTD3, C11orf58, RSRC2, GGCT, ANKRD33B, ABHD2, ZNF219, NFKBIB, CLCC1, HNRNPF, CC2D1A, RAB8A, DGKZ, HAUS8, TTC33, CFAP57, CSTF3, MAPDA, CBX5, OBI1, SLC16A6, HMOX2, TOPORS, FKBPL, ORC1, BRPF1, ZNF784, SHC1, CYB5A, PRKDC, TIMM17B, DCAKD, PCLAF, PIGW, PRIM1, EBP, NR1H3, MIS12, POLD2, SIRT2, SETMAR, U2AF1L4, CNP, RPL23A, CDCA3, PIBF1, UXT, PXDC1, INTS7, LSM3, XPO1, SINHCAF, NEMP1, SLC35H1, DHFR, HLTF, SH3GL1, CAMK2N2, ATP2A1, YBX1, NFIC, ATP5MC1, HNRNPUL1, LUC7L2, EFTUD2, SNRPG, RIC8B, ENOPH1, HBA1, CDC45, ARGLU1, KIAA0825, MFAP1, CCDC25, PLSCR1, CEP192, SLC25A36, GBA1, PMS2, IWS1, U2AF2, NMRAL1, DNAJC9, FAM161A, RAD51AP2, MED6, FANCL, FBXO5, EIF3B, XYLB, MSH2, POU2F1, NUP155, PDXP, BRME1, DHX15, ODAD3, CASP2, NUP98, MIGA2, PFN1, YEATS4, ANKRD30BL, H4C4, AGFG2, RNF34, HELLS, EEF1G, SFR1, MYBL2, DCTPP1, ITGB3BP, RMI2, KNTC1, CYP1B1, EZH2, EXO1, DAXX, OGG1, AEN, PSMD1, KLF12, WLS, HSPA2, E2F7, DDX20, POLA1, STIL, DCAF1, LRRC8A, PPP1R7, TOP2A, CHAF1A, KMT5C, SLC2A4, FANCI, POLG, RIF1, CDC7, NUP62, HNRNPA2B1, RFWD3, TIPIN, GMNN, SLC20A1, DUT, RBL1, TTI1, METTL15, CEP57, CDK5RAP2, SYDE1, TAOK2, FBXO4, CNOT9, ADAM15, PXMP2, MRPL57, SLF1, RAD51B, H2BC17, H2AC12, C5orf22, STRADA, ZNF384, TTLL7, IER2, MORF4L2, POLD3, CDC25A, WEE1, TARS1, GIT2, MSH5, SFN, GCDH, PHF14, PFKFB4, TRMT2A, SLC25A3, RAD51AP1, ESCO2, LHX2, OGT, SIVA1, PRPF38A, CFDP1, MCM3, HNRNPD, SPEN, EAF2, ATAD2, CMC2, COX8A, DTL, WARS2, BLM, RRM1, HPF1, MSH6, TOPBP1, SIK2, LTN1, MSH3, SLC3A2, E2F3, APOO, NUP153, NNT, PAGR1, PAICS, SCO2, SIGLEC15, ING4, MCM9, RAB11B, DBR1, RFC2, HDAC6, HACL1, TMUB2, CENPM, RBM15, TMPO, DERA, RALY, PPRC1, DIS3, EBNA1BP2, AATF, RBM23, CENPU, ZNF367, UHRF1, SNX15, H3C7, FBXL20, PMEL, FERRY3, SRSF1, NR2C2AP, APOLD1, LDHAL6A, EPM2AIP1, DDB2, SMC1B, MDC1, LIPT2, CASP8AP2, PPOX, PPM1D, XRCC3, HNRNPA1, MED17, MTMR11, DNAAF19, SHKBP1, INAFM1, S100PBP, DDX11, SPPL2A, OIP5, STYK1, SLC1A5, METTL2B, PRR11, NUP205, PGAP2, RANBP1, FDPS, MMS22L, PSMC3, CTDSPL2, KYAT1, RFC3, POLA2, TMEM143, YARS1, TPD52L2, DCLRE1A, CCHCR1, PIM1, TTC7A, DEK
Column: supp_gkr1203_nar-02618-v-2011-File008.xls-TableS1_E2F7peaks-Unnamed_6
Caption: Supplementary Data

Genes (396): DONSON, TCIM, ID1, RNF6, ECM2, SYS1, CHMP7, MKNK2, ZFP36L2, CREBZF, NOL4L, TCAF1, SPC25, POLR1D, QDPR, SNX10, YY1, RB1, CAD, E2F3, MCMBP, RHEB, TPBG, PNP, SMS, GMPS, MND1, ATP13A3, TP53BP2, FBXO5, ZBTB38, CDKN1A, SRSF4, THUMPD2, SRSF2, ARGLU1, IMPA2, FERMT2, DEK, FBXL3, AMD1, GLRX, DYRK1A, MCM6, PGM2L1, NT5E, FAM20B, RPS6KA3, HELLS, PLCL2, GPKOW, B3GNT5, INSIG1, KBTBD2, AVPI1, CDC6, TMEM97, FUT4, ARL6IP1, CEBPG, RBBP4, CARD6, EXOSC9, CAMSAP2, RPN1, CENPU, SIVA1, PCGF5, RAD1, SLC16A1, PCSK1, CHEK1, IMP3, CDR2, KCTD10, UBE2T, USP1, CHAF1B, CEP55, PPP4R1, GULP1, MMADHC, YEATS4, CIPC, UBR7, C17orf58, NCAPH, GDF15, POLD2, DUSP1, ASF1B, FANCI, RHOBTB3, YTHDF1, PLSCR4, TBC1D2B, KITLG, ITIH1, ACSS2, DTL, HOXA9, GDNF, CDT1, TRMT5, COQ9, DIPK2A, IFT25, FOXK1, IPO7, BCOR, NETO2, NSMCE4A, PLPP5, SRRM1, SPP2, TRIM24, MGME1, LRRC42, MCM3, FBXO28, RPA1, TCF19, NEMP1, PHF13, CDCA7, CTDSP1, PDIK1L, KLF10, SLC2A3, C2CD5, FOXF2, PKMYT1, MORF4L1, TMPO, RCC2, HSPA14, ZBED5, CXCL8, SUPT16H, HSPA1A, FGFRL1, HECA, CSRNP2, FST, MVP, ERBIN, SQSTM1, CCNE2, SS18L1, AGAP3, LACTB, MCCC1, TEAD4, CCDC14, KDM5B, TYRO3, BTBD10, DHX15, CTDSPL, DAAM1, ATP2B1, MRM2, PRKD3, CCND3, YPEL5, RFC4, DBF4, GNA13, NUP58, PDXP, DCUN1D4, RFK, PHLDA2, CBX3, CHAMP1, UBA2, CHMP4C, RETSAT, FADS1, RFC2, MSH6, PLSCR1, ARPC5, TEX30, POLA1, PRC1, RHPN2, TBC1D4, HACD3, SAC3D1, MAT2A, LUC7L2, PLEKHF2, SLC39A1, RUFY1, KDSR, IVNS1ABP, IL1A, CSRP2, SAT1, RMI1, CDCA7L, BLM, SRPK1, INTS7, ASAP2, NOP56, NAA50, P2RY1, DUSP2, HNRNPA2B1, TENT4A, ID2, INPP1, FRMPD1, MCM7, OBI1, FANCL, B4GALT3, NCEH1, CPSF7, HNRNPD, LNX2, RPA2, PHF3, ADAM9, PCDH9, SLITRK5, MSH2, ATAD2, HOMER1, TSC22D1, PTPRR, SETD2, AQP3, CCNG2, PAXIP1, CTBP1, PINK1, KCMF1, RAB23, CASP6, PHF10, PRNP, NAB1, SCRN1, SCML1, BBS10, BIRC2, BRD2, CDKN1B, TUBB, SMAD2, STK24, MTAP, CCN2, TMEM185B, SMC4, KPNB1, ORC1, UNG, RELL1, PRKCH, DEGS1, VOPP1, PPIF, RAB5A, DAPK3, MAP1LC3B, AHCTF1, HMGB2, SIRT1, SLITRK6, FOXC1, SUMF1, SLC25A24, TNFAIP8, TENT5A, DHFR, MTUS1, BLCAP, MCM4, FAR1, BMI1, DLX2, SLBP, EXO1, REV3L, ABCB10, KLHL42, TMEM209, PSMG1, PCNA, NFKBIA, PPM1G, EMP1, GPD2, MAPK1IP1L, EMP2, EOGT, GAS1, EHD1, IL6, TUBB6, TRIM23, MAP3K21, TUBA1B, RASSF8, SREK1, BTBD6, CCNB1, GINS2, LTAP1, SRSF3, SPIN1, FEN1, MCM2, KIF21A, KEAP1, RANBP1, PSMC3IP, CHML, HPF1, PCNT, ISOC1, EXOC6, RAD21, PHKA1, TRMT10A, NFIB, TRA2B, E2F7, PRIM1, TRAF2, SERTAD4, SECISBP2L, CASP3, RBM17, DUT, RNASEH2B, NUP160, LBR, FAM111A, CCM2, TLK1, DNMT1, STARD7, RNF11, IER3, FAM168B, PARP2, TRIB3, PSIP1, KDM2B, MTHFD1, PLCXD1, IL18, GPR180, ARF6, TUBGCP3, CPOX, HNRNPR, RBBP8, FBXO45, TEAD1, RUSC1, DEPDC7, PLEC, CFAP97, RAX2, CDC7, RNF138, SYNCRIP, CBFB, VIM, CCL2, KLF6, DSCC1, TTL, CBR4, APAF1, NBR1, HNRNPDL, CTBP2, GNB3, SSBP4, MANF, CCNE1, HTATSF1, FOXF1, UMPS, LPIN1, WEE1, RBBP7, E2F8, PTMA
Column: supp_gkr1203_nar-02618-v-2011-File008.xls-TableS4_Microarray_genes-Unnamed_1
Caption: Supplementary Data

Genes (395): ARF6, TEAD1, FANCL, CCDC14, CFAP97, KIF21A, DEK, PDIK1L, SMS, HMGB2, RETSAT, RASSF8, SUMF1, RAB23, MAPK1IP1L, NOL4L, RNF11, RUSC1, E2F7, TBC1D2B, AQP3, SIRT1, KCTD10, ID2, DSCC1, RFC2, IER3, KPNB1, PTMA, LUC7L2, B4GALT3, RPA2, CCNE2, NPR3, CHAMP1, MRM2, IFT25, CSRP2, SS18L1, TENT4A, IL1A, LTAP1, QDPR, FAM168B, PARP2, REV3L, SLC25A24, CTDSP1, POLR1D, TUBB6, AHCTF1, KLF10, TRIM24, CDKN1A, FUT4, SLITRK6, KDM5B, RBM17, HECA, TUBA1B, EMP2, DEPDC7, NAA50, BCOR, RFC4, SQSTM1, BIRC2, BMI1, DONSON, SLC16A1, BTBD10, AGAP3, RHPN2, CEP55, TRMT10A, MCM4, SLITRK5, TRIM23, BLM, COQ9, E2F3, FADS1, RPS6KA3, TTL, MCM7, SERTAD4, PCNT, PDXP, CCNE1, MORF4L1, DAAM1, CDC7, CTBP1, B3GNT5, UBR7, DUT, CDKN1B, CCNG2, CCM2, MTHFD1, MCMBP, CEBPG, FBXO5, GNA13, NBR1, INSIG1, NFKBIA, LBR, NCEH1, RANBP1, MMADHC, SLC39A1, TLK1, CHML, TSC22D1, RPN1, RBBP7, BBS10, CASP3, MCCC1, KLHL23, CPOX, IVNS1ABP, PHKA1, USP1, NCAPH, PTPRR, CBR4, MGME1, THUMPD2, TBC1D4, FOXK1, PLCL2, PHF3, CASP6, ADAM9, NSMCE4A, DIPK2A, RFK, BRD2, MAT2A, TMPO, EOGT, SREK1, RHOBTB3, FANCI, PGM2L1, BLCAP, OBI1, FAM20B, STARD7, PAXIP1, CDR2, NFIB, HNRNPA2B1, SIVA1, AVPI1, HSPA14, FEN1, SPC25, FOXF2, SOD2, PCGF5, GAS1, CSRNP2, TPBG, RNF138, GLRX, APAF1, LACTB, TRIB3, PLEKHF2, DUSP2, NT5E, PSMG1, MTAP, PLPP5, UBA2, PLEC, SMAD2, SCML1, CDCA7L, NUP160, YY1, PPP4R1, IL6, ABCB10, CAD, DNMT1, LRRC42, GULP1, MSH6, CDT1, CAMSAP2, DHFR, TRA2B, RPA1, IMP3, UMPS, PRIM1, FAR1, FGFRL1, SETD2, WEE1, PCSK1, INPP1, RAX2, RAD21, P2RY1, MTUS1, C2CD5, ISOC1, MCM2, SCRN1, TMEM185B, PRKD3, CIPC, NEMP1, FOXC1, TMEM209, MANF, TENT5A, SPP2, NETO2, PKMYT1, UBE2T, ATAD2, GINS2, DYRK1A, TEX30, CBX3, CPSF7, SPIN1, FOXF1, YTHDF1, RBBP8, SUPT16H, DEGS1, LNX2, FBXL3, ORC1, DUSP1, CBFB, SRRM1, SLC2A3, DHX15, DCUN1D4, YEATS4, YPEL5, ACSS2, PINK1, MSH2, CHMP7, TUBB, HOMER1, GPKOW, C17orf58, CDCA7, PHF13, ASAP2, KDM2B, DBF4, CARD6, ECM2, ATP13A3, MAP3K19, FERMT2, PPM1G, PRKCH, CCND3, PHLDA2, TMEM97, HNRNPD, FBXO45, PLSCR4, PLSCR1, TNFAIP8, HELLS, NAB1, DTL, SECISBP2L, SRSF2, PRNP, IMPA2, ASF1B, KEAP1, MCM6, CXCL8, ERBIN, PRC1, HNRNPDL, EMP1, CCN2, FBXO28, GDF15, KLHL42, TRMT5, EXO1, IPO7, POLD2, SRSF3, GNB3, SYS1, SRSF4, CHEK1, EXOSC9, HACD3, RB1, AMD1, FRMPD1, KLF6, FST, RELL1, CTDSPL, TUBGCP3, PCDH9, PSMC3IP, HOXA9, CENPU, DLX2, CREBZF, EHD1, CTBP2, ARL6IP1, TYRO3, RUFY1, CCL2, RMI1, PSIP1, CHAF1B, PLCXD1, ITIH1, ID1, SAT1, RCC2, NUP58, PCNA, NOP56, RAB5A, HNRNPR, ZFP36L2, RBBP4, ARGLU1, ATP2B1, IL18, UNG, FAM111A, RNASEH2B, ZBTB38, KDSR, KCMF1, HTATSF1, SAC3D1, PHF10, E2F8, RHEB, TCIM, MVP, ARPC5, EXOC6, CDC6, KBTBD2, TCF19, SRPK1, PPIF, MCM3, SMC4, SSBP4, GPR180, CHMP4C, ZBED5, KITLG, DAPK3, SNX10, MAP1LC3B, MND1, MKNK2, GMPS, SYNCRIP, INTS7, TRAF2, RNF6, RAD1, CCNB1, HSPA1A, GPD2, VIM, STK24, POLA1, GDNF, TP53BP2, LPIN1, BTBD6, TEAD4, SLBP
Column: supp_gkr1203_nar-02618-v-2011-File008.xls-TableS4_Microarray_genes-Unnamed_2
Caption: Supplementary Data

Genes (89): NUP160, TUBA1B, MTAP, FBXO5, RANBP1, EXO1, E2F3, RBBP4, RPA2, SAC3D1, DTL, PSMC3IP, CDCA7L, FANCL, CDC7, KITLG, RHEB, ATAD2, DHX15, PRIM1, DEK, HNRNPD, SCML1, CCNE2, ASF1B, DHFR, STARD7, NEMP1, YEATS4, CCNE1, UNG, TMPO, LUC7L2, DUT, PCNA, CBX3, MCM2, FBXL3, GINS2, MTHFD1, TUBB, WEE1, KPNB1, MCM3, POLD2, CDT1, RFC2, MCM7, ORC1, TCF19, E2F8, SLBP, CENPU, CREBZF, BLM, MSH2, DNMT1, PLCXD1, E2F7, RFC4, DBF4, HELLS, CDCA7, HNRNPDL, SERTAD4, GPR180, MSH6, PLSCR1, CHAF1B, POLA1, TNFAIP8, KBTBD2, ARGLU1, SPC25, GPD2, FANCI, FEN1, CDC6, GMPS, UBE2T, DIPK2A, CDKN1A, USP1, SIVA1, MCM6, CHEK1, MCM4, INTS7, EXOSC9
Column: supp_gkr1203_nar-02618-v-2011-File008.xls-TableS6_Top_target_list-Unnamed_1
Caption: Supplementary Data

Paper: PMC3333892
